Gene lists read by software from the paper's tables and supplementary files (Rummagene). Names were converted to human gene symbols, whatever the organism studied; row order is not kept.

Genes (194): ADAP1 AFF1 AIM2 ANKRD22 ANXA1 APOL2 APOL6 ARHGAP45 ARID3A B2M BATF3 BCL3 BST2 CALCOCO2 CALR CASP1 CBX6 CCL5 CCND2 CEBPE CHEK2 CITED2 CMPK2 CNP CTSG CXCL10 CXCL11 DDX60 DDX60L DHX58 DNAJA1 DRAP1 EIF1 EIF2AK2 FBXO6 FCGR1A FERMT3 FNDC3A FOSL1 GATA2 GBP1 GBP2 GBP3 GBP5 GNA15 GPR183 GRAMD1B H3-3B HELZ2 HERC5 HERC6 HES6 HIRIP3 HLA-B HLA-E HMGB2 HNRNPU HRH1 HSP90AA1 ICAM1 IFI16 IFI35 IFI6 IFIH1 IFIT1 IFIT2 IFIT3 IL17RA IRF1 IRF2 IRF7 ISG15 ISG20 JUN JUNB KLHDC7B LACTB LAP3 LGALS12 LYL1 LYSMD2 MIA3 MSRB1 MT2A MX2 MYADM MYB MYC N4BP1 NEXN NFKBIA NFKBIE NHERF1 NLRC5 NMI NR3C1 NUB1 NUCLEOLIN OAS1 OAS2 OAS3 OASL ODC1 PARP14 PARP9 PCGF5 PDZD8 PIM1 PIM3 PLAAT4 PLAC8 PLEK PLEKHA4 PLEKHO1 PLSCR1 PMAIP1 PML PPM1K PPP1R27 PRAM1 PRKD2 PSMA4 PSMB8 PSMB9 PSME2 PSTPIP2 PTGER4 PTPN6 RAB4A RAC2 RELB RFK RGS16 RIGI RNASE2 RNF149 RNF213 RNF24 RPL18 RPL23 RPL39 RPS27A RPS7 RSAD2 RUNX1 SAMD9 SAMD9L SAMHD1 SAR1A SAT1 SELPLG SEPTIN4 SHFL SLC16A3 SLC2A3 SLK SMARCA5 SOCS1 SOD2 SP100 SP110 SPAG9 SPATS2L SQOR SRGN SSB STAT1 STAT2 STAT3 TAP1 TAPBP TENT5A TMEM219 TMSB10 TMSB4X TNF TNFAIP2 TNFSF10 TNFSF13B TRAF1 TRIM21 TRIM22 TRIM26 UBE2E1 UBE2L6 UBN2 USP18 WARS1 XBP1 YBX1 YWHAG ZC3HAV1 ZFP36L2 ZNFX1
Column: BLOOD_BLD-2024-026934-mmc2.xlsx-HL-60_cells-Treatment

Genes (193): ADA2 AGPAT5 ANKRD26 AOAH ARC AREG ATAD3B B3GALT6 BACH2 BATF3 BCL2A1 BIN1 BOLA2B BOP1 BTG3 BTN3A3 BYSL CCDC69 CCL20 CCL3L3 CCL4 CCL4L2 CD200 CD40LG CD82 CDKN1A CEP104 CISH CMPK2 CMSS1 CNN2 CRTAM CSF2 CSGALNACT1 CXCR4 CYC1 DDX49 DDX60 DNAJC2 DNPEP DPM2 DUSP2 EBNA1BP2 EEIG1 EGR1 EGR2 ENOPH1 EOMES EPHB6 EPHX2 EPSTI1 ERAP2 ETF1 FABP5 FAM111A FOSL1 FYB1 GBP5 GEM GIMAP1 GIMAP4 GIMAP6 GIMAP7 GRPEL1 GZMB HELZ2 HERC5 HERC6 HRH2 HSPA5 IFI35 IFI44 IFI44L IFI6 IFIH1 IFIT1 IFIT2 IFIT3 IFITM3 IFNG IL2 IL2RA IL3 IMP4 IRF4 IRF7 IRF8 ISG15 ISG20 ITGAL JAML KIAA0040 KLF10 KLF2 LAG3 LAMP3 LARP4 LDLRAP1 LGALS9 LTA LTBP4 LTV1 MAP2K3 MCRIP1 METTL1 MTHFD2 MX1 MX2 NANS NDFIP2 NFKBID NINJ1 NLRP1 NOP16 NR4A2 NR4A3 NSFL1C NXT1 OAS1 OAS2 OAS3 OASL PAK1IP1 PARP8 PASK PBXIP1 PCMTD1 PHLDA1 PIK3IP1 PIM2 PIM3 PINX1 PKIA PRDX1 PRMT1 PRMT2 PSME3 PSMG1 RESF1 RGS16 RIGI RPP25 RPS4Y1 RRP9 RRS1 RSAD2 RTP4 S1PR4 SAMD9L SCML4 SEMA7A SEPTIN9 SERTAD1 SESN3 SIRAL2 SLC16A1 SLC1A5 SLC29A1 SLC35E4 SLC38A5 SLC3A2 SLC43A3 SLFN5 SORL1 SPRY1 SUSD3 SYNE1 SYNE2 TARS1 TBC1D10C TBX21 TCP11L2 TMEM187 TNF TNFRSF18 TNFRSF1B TNFRSF4 TNFRSF9 TNFSF10 TNFSF14 TNFSF8 TRAF3IP3 TRANK1 TSC22D3 UTRN VSIR WIPF1 XCL1 XCL2 YBX3 YPEL2 ZBP1 ZBTB32
Column: BLOOD_BLD-2024-026934-mmc2.xlsx-T_cells-Treatment

Paper: PMC12105722
